Paper: PMC8261504 (part 49 of 183)
Source: Rummagene, which extracts columns of genes from supplementary tables. Genes are given as human symbols even where the study used another organism, and not in the table's order.

Column: ADVS-8-2101458-s013.xlsx-S_Table_8_3_GSE21032-Unnamed_94
Caption: Supporting Table 8.3  Click here for additional data file
Genes (959): AARS1, AASDHPPT, ABCB5, ABCC9, ABCG5, ABHD8, ABI1, ABI3BP, ABL2, ABTB2, ABTB3, ACAA2, ACADM, ACP5, ACSL1, ACTB, ACTR3, ACVR1B, ADAM10, ADAM19, ADAMTS20, ADAMTS3, ADCY7, ADCYAP1, ADGRG1, ADORA1, AGL, AGRN, AGTPBP1, AHCYL1, AHDC1, AHR, AK3, AKR7A3, AKT1, AKTIP, ALDH1L2, ANAPC1, ANAPC4, ANG, ANKRD50, ANLN, ANXA4, ANXA8L1, AP1M2, AP3B1, APC, APOA2, APOBEC1, APOBEC3A, APOC1, AQP1, ARF5, ARHGAP10, ARHGAP22, ARHGAP35, ARHGDIA, ARHGEF2, ARHGEF40, ARL14, ARL15, ARMCX2, ARPC4, ARRB1, ASF1B, ASS1, ATAD1, ATF3, ATF4, ATF5, ATP11B, ATP5F1B, ATP5MF, ATP5PF, ATP6V0A1, ATP6V1C1, ATP7B, ATXN10, BAD, BAG3, BAK1, BARX2, BASP1, BBX, BCL2, BDH2, BHLHE40, BHLHE41, BIRC2, BIRC5, BLMH, BLVRB, BMP7, BRAF, BRCA1, BRD7, BRF2, BRIX1, BTBD2, BTG1, BTG2, BTRC, C11orf87, C1QA, C1QBP, C1orf116, C22orf23, C2CD5, C5, C6orf62, CA12, CABP7, CACNB2, CALB1, CALM3, CANX, CAP2, CAST, CASZ1, CAT, CBX7, CCDC28B, CCK, CCN4, CCNA2, CCND1, CCNF, CCNL1, CD164, CD19, CD24, CD44, CD5, CD55, CD6, CD82, CD99, CDC26, CDC37, CDC42, CDC42EP3, CDCA5, CDCA7, CDH11, CDH16, CDK1, CDK8, CDKN2D, CDKN3, CDS1, CDY2A, CEMIP2, CENPA, CENPN, CEP55, CEP70, CFHR4, CFLAR, CHCHD2, CHPT1, CHST15, CKAP5, CLASP2, CLCN7, CLDN15, CMTM3, CNOT1, CNOT7, CNR1, COA8, COIL, COL11A1, COL11A2, COL2A1, COLEC12, COPA, COPS2, COQ7, CORO1B, COTL1, COX17, COX5B, COX7C, COXFA4L3, CP, CPM, CRABP2, CRYZL1, CSDC2, CSF3R, CSTB, CSTF3, CTNNAL1, CTNS, CTSL, CTSS, CTSZ, CXCL10, CXCL13, CXCL2, CXCL5, CXCL6, CXCL9, CXCR3, CXCR4, CXXC5, CYBA, CYCS, CYFIP1, CYP1B1, CYP27B1, DCK, DCUN1D4, DDX6, DHX38, DLAT, DMAC2L, DMPK, DMRT3, DNAH12, DNAJA1, DNAJB9, DNAJC24, DNAJC27, DNAL1, DNAL4, DNER, DPP4, DPY19L1, DRC1, DSC2, DTX3L, DUSP2, DVL3, E2F5, E2F7, ECI1, ECT2, EDEM2, EDEM3, EDN2, EEF1D, EEF2K, EFHD2, EFNB3, EIF3H, EIF4B, ELANE, ELAVL2, ELF1, ELK3, ELOB, ELP1, EMD, EMILIN1, EMP3, ENTPD7, EPAS1, EPCAM, EPHA4, EPM2AIP1, EPS8, ERCC1, ERGIC1, ERGIC3, ESAM, ETS1, EVI2A, EXO5, F2RL2, F2RL3, F8A1, F9, FADD, FAM111A, FAM169A, FAM50A, FANCG, FANCL, FBF1, FBP1, FBXO17, FBXO47, FBXO5, FCGR2A, FCGRT, FCHO1, FDPS, FGFR3, FGFR4, FHL1, FKBP5, FLNC, FLRT3, FLT1, FLVCR1, FMOD, FOS, FOSB, FOXK2, FPR1, FST, FUT7, FZD5, GAB2, GABRQ, GAD1, GADD45B, GALR1, GAS2L3, GAS7, GASK1B, GATA2, GBA3, GBP7, GCHFR, GCLM, GCNT2, GEMIN2, GEMIN4, GFUS, GHR, GHRHR, GID4, GINS1, GJA5, GJB5, GJC1, GLP2R, GLRX, GM2A, GMPS, GNAI1, GNAI3, GNAS, GNE, GP2, GPBP1L1, GPI, GPNMB, GPR157, GPR183, GPR22, GPR4, GPX1, GRB7, GRIK3, GRN, GRP, GSK3B, GSN, GTF2H1, GTF2H5, GTF3A, GYPC, GZMA, GZMK, H1-10, H1-2, H2AC6, H2AZ1, H2AZ2, H2BC11, H2BC14, H2BC17, H4C7, HAS2, HBG1, HBS1L, HCFC1, HCFC1R1, HCRT, HDAC11, HEBP2, HEG1, HEPACAM, HES2, HFE, HIPK2, HLA-DMA, HMGB3, HMGCL, HMGXB4, HNRNPM, HNRNPR, HOPX, HP, HPRT1, HRAS, HRK, HSD17B2, HSP90AB1, HSPB7, IARS2, ICAM3, IDE, IER3, IFFO2, IFI16, IFI27L2, IFI30, IFI44L, IFNA10, IFNA14, IFNA6, IFNLR1, IFRD2, IKBKG, IL11, IL13RA2, IL1B, IL1RAP, IL6, IMMP2L, INHBA, INHBB, INPP5F, INTS3, IRS4, ISCA1, ISG20, ITGA2, ITGA2B, ITGA4, ITGB1, ITGB5, ITK, ITLN2, ITPR3, ITPRID2, JPT1, KANK1, KCNAB1, KCNH1, KCNJ12, KCNJ5, KDM5A, KEL, KIAA0040, KIF2A, KIF3C, KIF5A, KIF5C, KIFAP3, KLC4, KLF13, KLF4, KLF7, KLRC2, KNOP1, KRT18, KRT36, KRTCAP2, KYNU, LAMA2, LAMA4, LAMB1, LAT2, LCP2, LGALS1, LGR6, LIF, LILRA2, LILRB3, LIMK2, LIMS3, LMF1, LOXL2, LPP, LRBA, LRRC8A, LST1, LTBP4, LY6E, MACF1, MAD2L1, MAFF, MAFG, MAL2, MAN2B2, MANBA, MAP2, MAP2K1, MAP2K2, MAP2K6, MAP4K4, MAPK11, MAPK3, MAPK7, MAPK8IP1, MAPKAP1, MARVELD2, MAT2A, MATK, MATN2, MCF2L, MCL1, MCM3, MCM8, MCUB, MDFI, MED10, MEF2A, METTL25B, METTL27, MFGE8, MFSD1, MGAT3, MGLL, MICOS10, MID1, MIDEAS, MINDY3, MKNK2, MLST8, MMD, MMP1, MMP14, MON2, MORC3, MPC2, MRC2, MRPL3, MRPS2, MSI2, MT1G, MTNR1A, MUC4, MX2, MXD4, MYADM, MYD88, MYH8, MYL11, MYL4, MYO10, MYOF, MYORG, NAA38, NACC2, NASP, NAT1, NATD1, NCAPG, NCAPH, NCK1, NDRG1, NDUFA5, NEBL, NEDD4L, NEK6, NFIL3, NIPAL1, NIPSNAP1, NOC4L, NOP16, NOP2, NOP56, NOTCH1, NOVA2, NOXA1, NR3C1, NSD1, NSUN3, NSUN5, NUCLEOLIN, NUDCD3, NUP107, NUP133, NUSAP1, OAS1, OAZ2, OCRL, ODAM, OLFML2B, OR10S1, OR4C15, ORAI2, ORM1, OXCT1, PAGE1, PAICS, PAIP2, PALM2AKAP2, PAQR3, PAX2, PBX2, PCDH17, PCNA, PDCD1LG2, PDE10A, PDE1B, PDGFRA, PDIA6, PEBP1, PECAM1, PEG10, PEX11A, PEX2, PFKL, PGK2, PHGDH, PHLDA2, PIGO, PIGW, PIK3CG, PIK3R1, PIK3R2, PIKFYVE, PIM1, PIN4, PJA2, PKD1, PKP4, PLA2G4C, PLAGL2, PLCB4, PLEKHG3, PLGLB2, PLLP, PLPP1, PLS3, PLSCR1, PLXNA2, PNN, POFUT1, POLD4, POLE, POLR2B, POLR2L, POSTN, PPID, PPL, PPM1E, PPM1H, PPP1R14C, PPP1R2C, PPP2R2A, PPP2R5B, PRDX1, PRDX2, PRIM1, PRKAB2, PRKACB, PRKACG, PRKAR2B, PRKCA, PRKCB, PRLR, PRMT2, PRNP, PROCR, PRPS2, PRR5L, PRSS21, PRXL2A, PSMA6, PSMB1, PSMC6, PSMD7, PSME2, PTGER4, PTOV1, PTPN11, PTPN13, PTPN6, PTPRCAP, PUS7, PVR, PXDC1, PYCR1, QNG1, QPRT, RAB2A, RAB5A, RAD51AP1, RAD51C, RAE1, RANBP1, RARRES1, RASSF2, RASSF4, RB1, RBL1, RBM3, RBX1, RCBTB2, RCN1, RCN2, RCN3, RELB, REV1, RFC3, RFC4, RGCC, RGS16, RHBDD2, RHBDL1, RHOA, RHOD, RHOV, RIOX2, RMDN1, RNASE4, RND3, RO60, RPL10L, RPL13, RPL23A, RPL27A, RPL29, RPL3, RPL35A, RPRD2, RPS11, RPS20, RPS27A, RPS5, RPS6, RPS6KA1, RRAD, RRAGD, RRM2, RRP7A, RSRC1, RTN3, RUNX1, RUVBL2, RWDD2B, RYR1, S100A12, SACK1D, SAFB, SAFB2, SAR1B, SART3, SASH3, SCAP, SCAPER, SCD, SDF2L1, SDHA, SEC23B, SECTM1, SEL1L3, SELENOT, SELPLG, SEMA3D, SEMA6D, SEPHS2, SERBP1, SERPINH1, SESN1, SFT2D2, SGMS1, SGO2, SH2B3, SHC1, SHISA2, SIDT2, SKP1, SLA, SLC12A7, SLC16A7, SLC22A3, SLC26A2, SLC29A1, SLC29A3, SLC2A6, SLC31A1, SLC35B1, SLC35B2, SLC35E2B, SLC39A14, SLC39A9, SLC43A1, SLC52A2, SLC6A8, SLC7A5, SLC9A8, SLPI, SLTM, SMAGP, SMARCA4, SMARCC1, SMC1A, SMCHD1, SMIM11, SMO, SMS, SNCA, SNRK, SNRNP25, SNRNP70, SNRPA1, SNRPE, SNRPN, SNTB2, SOCS1, SOCS6, SOD2, SORBS2, SPAG5, SPART, SPDEF, SPTA1, SPTAN1, SQLE, SRM, SRPK2, SRPRA, SRRM2, SRSF3, SRSF6, SSTR5, ST13, ST14, ST3GAL5, ST6GAL1, ST8SIA4, STAM2, STEAP1, STK38L, STK4, STRBP, STX1B, SUGP2, SUMO1, SYNDIG1, SYNE2, SYNE4, SYNGR2, SYNJ2, TADA3, TAF11, TAF1B, TAPBP, TATDN1, TBC1D1, TBCCD1, TBK1, TBXAS1, TCEAL3, TCF12, TCF19, TCF3, TCN2, TDRD1, TEC, TFAP2C, TFPI2, TGFBR3, TGIF1, THBS1, TIMP1, TK1, TM2D2, TMBIM6, TMEM100, TMEM126A, TMEM132A, TMEM222, TMEM259, TMEM53, TMEM63B, TMEM64, TMEM71, TMPRSS3, TMSB4X, TNF, TNFRSF17, TNKS2, TNNC1, TNNI1, TNPO2, TNS3, TPP1, TRAF4, TRIB3, TRIM32, TRIM52, TRIP13, TRPM4, TSHR, TSPAN13, TSPAN2, TSPAN33, TST, TTC39B, TTC39C, TTC8, TTC9, TUBB6, TUBGCP6, TUFT1, TUG1, TXNDC5, TXNIP, UBA52, UBAP1, UBE2C, UBE2D2, UBE2D3, UBE2I, UBE2S, UBXN6, UHRF1, ULK1, UNC5B, UNG, UQCRC2, USP14, UTS2, VAMP8, VBP1, VCAN, VEGFA, VIM, VPS37B, VSTM5, VWDE, WDFY2, WDR45, WIF1, XBP1, XPO5, YBX2, YEATS2, YWHAH, YWHAZ, ZBED4, ZBTB5, ZC3H15, ZCWPW1, ZDHHC17, ZDHHC2, ZFC3H1, ZFP28, ZFX, ZMIZ1, ZNF157, ZNF215, ZNF281, ZNF343, ZNF410, ZNF506, ZNF532, ZNF587, ZNF672, ZNF740, ZNF8, ZNF875, ZNG1A, ZNHIT2, ZRANB1, ZSCAN2, ZSCAN25, ZWINT, ZYX

Column: ADVS-8-2101458-s013.xlsx-S_Table_8_3_GSE21032-Unnamed_95
Caption: Supporting Table 8.3  Click here for additional data file
Genes (948): A4GALT, AADAC, ABCA8, ABCB5, ABCD1, ABCG5, ABLIM1, ACACA, ACP2, ACTA2, ACTB, ACTC1, ACTG1, ACTN1, ADAMTS2, ADCY3, ADGRA3, ADGRD1, ADO, AGO2, AHCY, AHNAK2, AIMP1, AK1, AKAP13, AKAP8, AKR1C1, AKR1D1, ALDH1A2, ALDH2, ALDH3B2, ALDOA, ALG13, ALG2, AMMECR1, ANAPC13, ANAPC5, ANK2, ANKRD27, ANXA9, AOX1, AP1S2, APH1B, APLNR, APOC2, ARFGAP1, ARG1, ARHGAP25, ARHGAP28, ARK2C, ARLN, ARNT2, ASB3, ASPH, ATG12, ATL2, ATP2A1, ATP2A2, ATP2A3, ATP5F1C, ATP6V1G2, ATP8B1, AURKA, AZGP1, B2M, B3GNT4, B3GNT6, B4GALNT4, B4GALT5, B4GALT6, BACE2, BAD, BAMBI, BATF, BBC3, BCKDHA, BCL10, BCL2L2, BCOR, BEX2, BHLHE41, BICD2, BIK, BIRC2, BIRC5, BORCS7, BRCA1, BRINP3, BRMS1L, BSG, BST2, BTG2, BTLA, BUB1, C1QL1, C1orf216, CA12, CACNA2D3, CACNB3, CALM1, CAMK2G, CAMSAP1, CANT1, CAPG, CAPN3, CBS, CCDC39, CCDC68, CCL13, CCL20, CCL4L1, CCL7, CCNA2, CCND2, CCNE1, CCNT1, CCPG1, CD14, CD163, CD226, CD48, CD53, CD68, CD72, CD74, CD79B, CD9, CDC20, CDC45, CDC50B, CDC6, CDCA3, CDCP1, CDH5, CDK7, CDKN1A, CDKN2AIP, CDR2, CDR2L, CDX1, CEBPD, CENATAC, CENPA, CENPF, CENPI, CENPN, CERS6, CFAP96, CFI, CFTR, CHD1, CHD2, CHD3, CHGB, CHKA, CIITA, CIMIP1, CKAP4, CKS1B, CKS2, CLDN8, CLGN, CLMP, CLSPN, CLVS1, CNTLN, COA5, COASY, COL12A1, COL15A1, COL1A2, COL27A1, COL4A3, COL4A4, COL9A3, COPRS, COQ9, COX7A2L, CPNE7, CPVL, CRABP1, CRELD1, CRISPLD1, CRYBG2, CSF1, CSK, CSPG5, CSPP1, CST3, CST6, CTH, CTNNB1, CTNND2, CTSB, CTSC, CTSL, CTSV, CUL1, CWC15, CXCL1, CXCL13, CXCL3, CXCL6, CXorf38, CYP1B1, CYP24A1, CYP2D6, CYSRT1, DAAM2, DAPK3, DCPH1, DCUN1D4, DDC, DDHD2, DDR1, DDT, DDX21, DEPP1, DHRS13, DHRS2, DHRS9, DICER1, DNAJB9, DNAJC12, DND1, DRAP1, DUSP14, DUSP4, DUSP7, EAF1, EBI3, ECE2, ECHDC1, ECT2, EDC3, EDEM1, EEF1A2, EEPD1, EFS, EGF, EGLN3, EIF2AK3, EIF4A1, ELOA, ELOVL4, EMG1, EMP1, EMP2, EMP3, ENC1, ENOSF1, ENPP1, EPB41, EPCAM, EPHX1, EPPK1, EPS8, ERBB3, ERGIC3, ERO1A, ETFBKMT, EVI2A, EXOC4, EXOSC1, EZH1, F10, F9, FAAH, FABP3, FADD, FAHD1, FAM117B, FAM169A, FARP2, FAS, FBN2, FBRSL1, FBXO17, FDFT1, FERMT1, FES, FEZF1, FGF1, FGF12, FGF19, FGF3, FGF8, FGFR2, FHL1, FHOD1, FLAD1, FLNA, FMR1, FNBP4, FOSB, FOXD1, FUT8, FYB1, FZD2, G0S2, GAA, GADD45B, GAMT, GAREM1, GATAD2B, GBE1, GCKR, GDF10, GDI2, GEM, GGT5, GGTA1, GINS1, GJA1, GJB4, GLDC, GLRX, GM2A, GMNN, GNAI2, GNG13, GNG7, GNG8, GNPDA1, GOSR2, GPATCH4, GPC6, GPER1, GPR88, GPRC5A, GPRC5B, GPSM3, GPX5, GRB2, GRIA3, GRIK4, GRK2, GRK3, GRK6, GRPEL1, GRPR, GSK3A, GTF2I, H1-1, H1-10, H2AC16, H2AC6, H2AC7, H2AX, H2BC21, H2BC5, H2BW1, H3-4, H4C15, H4C9, HABP4, HAS3, HAUS2, HAUS6, HAUS7, HBEGF, HBS1L, HCRTR1, HDAC3, HDGFL3, HDHD5, HERC5, HERPUD1, HES1, HIBADH, HIVEP2, HK2, HLA-DRA, HLA-DRB1, HLF, HMBS, HMGB1, HMGN2, HMGN3, HMMR, HNRNPA2B1, HOXA11, HOXB2, HOXD8, HP, HPS4, HRH2, HS3ST1, HSP90AA1, HSPA1A, HTR2B, ICAM1, IDI1, IER2, IER5L, IFI16, IFIT1, IFIT2, IFITM2, IFITM3, IFNA13, IFNA16, IFNGR1, IFNLR1, IFT122, IGF2, IGFBP4, IL36A, IL36G, IL3RA, IL6R, IL6ST, IMPDH1, INHA, INHBA, INTS12, IPO13, IRF7, IRF9, ISG15, ITCH, ITGA2, ITGAV, ITGB3, JAG2, JAK1, JUN, KCNH2, KCNH6, KCNJ6, KDELR3, KDF1, KDM7A, KIAA0513, KIF11, KIF23, KIF2C, KIF3B, KIF5A, KLF7, KLHL25, KLHL41, KPNA2, KPNB1, KRT14, LAT, LBR, LCE3D, LDHAL6A, LDLR, LDLRAD4, LEFTY1, LEMD1, LEPR, LGALS1, LGALS4, LGALSL, LGMN, LHFPL2, LHX6, LIPG, LITAF, LMNB2, LRP2, LRRN4CL, LSM12, LTBP1, LTC4S, LY75, LYL1, MACROD1, MACROH2A1, MAGEC1, MAL, MAN2A2, MAP2K4, MAP3K2, MAP3K8, MAP4K4, MAPK8IP3, MARCKSL1, MAST4, MATN2, MATN3, MCC, MCM3, MCM6, MCUB, MDC1, MDH2, MDK, ME1, MEF2C, MELTF, MET, METTL21A, MFAP1, MGAT2, MGST1, MGST2, MICAL2, MINDY3, MIX23, MKKS, MKNK1, MLN, MMP17, MMP8, MOB1B, MPL, MPP2, MPP7, MR1, MRC2, MRPS28, MS4A1, MS4A6A, MSH3, MSH6, MSLN, MST1, MT1A, MT2A, MTAP, MTRF1L, MUC5AC, MXI1, MYC, MYCL, MYH10, MYL3, MYL6, NAP1L2, NCAPD3, NCAPH, NCKIPSD, NDUFA12, NDUFB9, NDUFS1, NDUFS6, NDUFV2, NECAP2, NEMP1, NF1, NFKBIE, NHERF1, NIP7, NIPAL1, NKX3-1, NME3, NMU, NNT, NOP53, NOP58, NPAT, NPR3, NQO1, NR3C1, NRBP2, NRG1, NRG2, NRXN2, NSF, NSL1, NSMCE2, NT5C1A, NT5E, NTS, NUDT21, NUP85, NUP98, NUSAP1, NXF2, NXN, OLFML2A, OPN1MW, OPN3, OPN5, OR1A2, OR6T1, OSBP, OSR2, OTC, OTUD5, P2RX5, P4HA1, PAFAH2, PAH, PAK1, PAK1IP1, PARN, PARP4, PAX7, PAX9, PCCB, PCDHA13, PCDHGA8, PCK2, PCLO, PDE4D, PDE4DIP, PDIA5, PDK2, PDZK1, PEDS1, PET100, PEX19, PFKP, PGAM1, PGLYRP1, PHB1, PHF14, PIGX, PIK3CA, PIK3CB, PIK3R2, PIM1, PITPNA, PITX2, PJA2, PKLR, PKN2, PLA1A, PLCB4, PLCD4, PLCL1, PLD6, PLEKHA2, PLEKHA7, PLEKHF2, PLOD1, PLPBP, PLSCR4, PML, PNPO, POLA1, POLH, POLR2C, PPIA, PPM1E, PPP1R14B, PPP1R15A, PPP3R1, PRC1, PRDM12, PRELP, PRICKLE2, PRIM1, PRIM2, PRKACG, PRKAR1A, PRKCD, PRKCG, PRPS1, PRRG1, PRRG2, PSMA7, PSMB2, PSMB8, PSMB9, PSMC4, PSMD1, PSMD14, PSMD8, PTBP1, PTDSS1, PTEN, PTGER2, PTHLH, PTMA, PTPRE, PTPRF, PTPRM, PTPRN2, PTPRS, PTPRZ1, PTX3, PUM1, PUM3, PUS1, RAB11FIP1, RAB32, RAC1, RAC3, RAD51, RALGPS2, RAP1GAP, RAPGEF2, RARRES1, RASGEF1A, RB1, RBCK1, RBM10, RBMX, RCC2, REL, RESF1, RFC2, RFK, RGS12, RGS16, RHBG, RHOJ, RIPK1, RNASE1, RND3, RNF128, RNF20, RNF213, RNPEPL1, ROGDI, RPAIN, RPL13A, RPL24, RPL31, RPL37, RPL7, RPP30, RPS12, RPS18, RPS21, RPS27, RPS28, RPS3, RPS3A, RPS4X, RPS6, RPS6KA2, RPS6KA4, RTN4R, S100A10, S100A6, S100B, SACK1D, SANBR, SCGB2A2, SCN1B, SCPEP1, SCUBE3, SDHD, SEC23A, SELENOP, SEMA4D, SERPINA10, SF3A1, SFT2D2, SFXN2, SGCA, SGK1, SGMS1, SH3BP4, SH3GLB2, SHC1, SHISA5, SHMT2, SIK3, SIKE1, SIPA1L1, SIRT3, SKP1, SKP2, SLC10A1, SLC12A8, SLC14A1, SLC16A13, SLC16A3, SLC17A9, SLC19A1, SLC22A3, SLC22A6, SLC25A31, SLC25A36, SLC26A11, SLC27A3, SLC2A3, SLC30A10, SLC31A2, SLC39A14, SLC39A8, SLC4A4, SLC50A1, SLC5A6, SLC66A3, SLC67A1, SLC6A13, SLC6A18, SLC6A6, SLC7A8, SMAD2, SMAP1, SMG9, SMS, SNCG, SNRPA, SNRPA1, SNRPF, SORT1, SOS1, SOSTDC1, SOX4, SPC25, SPEN, SPI1, SPOP, SPP1, SPRY4, SPTBN1, SRPK2, SRRD, SRSF10, SRSF3, SSBP3, SSR1, SSR4, ST3GAL1, STAT6, STC2, STING1, STK10, STK17A, STK24, STOM, STUB1, STX12, SUB1, SWAP70, SYMPK, SYNE2, SYNM, TACSTD2, TAF12, TAF1A, TAF2, TAS2R38, TBC1D5, TCF7, TCF7L1, TCN1, TEF, TEX36, TFRC, TGOLN2, TGS1, THAP3, THBS2, TIMP4, TK2, TKT, TLCD1, TLE3, TLE5, TLR3, TMEM119, TMEM140, TMEM151A, TMEM200A, TMEM229B, TMEM231, TMEM256, TMEM33, TMEM65, TMEM82, TMF1, TMT1A, TNFAIP3, TNFRSF12A, TNFRSF4, TNFRSF9, TNIP3, TNPO1, TOM1L2, TOP1, TOP2A, TP53BP2, TP63, TRAF6, TRIM38, TRIM62, TRIOBP, TRIP13, TSPAN32, TSPAN6, TSPO, TTC33, TUBB2A, TUBB6, TUBG1, TYMS, TYR, TYRO3, UBA52, UBAC1, UBE2C, UBE3C, UBQLN1, UBR1, UBR7, UBTF, UCKL1, UGP2, UHRF1, UPP1, UQCC6, UQCRC1, UQCRFS1, URI1, USP17L2, USP37, USP4, UST, UXS1, VCAM1, VDAC1, VDR, VPS4A, VSIG10, WARS1, WDR46, WDR47, WDR76, WIPI1, WNK1, WNK2, WNT3, WNT7A, WSB1, WWP2, XRCC4, YARS1, YBX3, YWHAB, YWHAG, YWHAQ, ZBTB18, ZDHHC21, ZFP36, ZFP36L1, ZFX, ZFYVE28, ZGRF1, ZIC1, ZMYM1, ZNF446, ZNF510, ZSCAN9, ZWINT, ZXDA, ZYX

Column: ADVS-8-2101458-s013.xlsx-S_Table_8_3_GSE21032-Unnamed_96
Caption: Supporting Table 8.3  Click here for additional data file
Genes (932): ABCC10, ABCG5, ABRACL, ABTB3, ACACA, ACHE, ACO2, ACOD1, ACOT13, ACP2, ACSL3, ACSL5, ACVR1B, ADAR, ADCY3, ADGRF1, ADGRG6, ADORA2A, AFAP1L1, AHCY, AIG1, AK7, AKAP11, AKIRIN1, AKR1B1, AKR1C1, AKR1C3, AKT2, ALCAM, ALDH1A3, ALDH5A1, ALDOA, ALK, ALPL, AMIGO2, ANAPC5, ANKMY2, ANKRD1, ANKRD49, ANO4, ANP32A, ANXA1, ANXA2, ANXA9, AOC2, AOC3, AP1B1, APC, APOBEC3C, AQP3, AQP5, ARFGEF1, ARFIP1, ARFRP1, ARHGAP24, ARHGAP35, ARIH2, ARMC7, ASAP1, ASL, ASNS, ATF3, ATP13A3, ATP1A1, ATP1B1, ATP2A1, ATP5MF, ATP5PF, ATP6V0D1, ATP6V1A, ATP8A1, ATP9A, AUTS2, B4GALT5, B4GALT6, BACC1, BACH2, BCKDHB, BEND3, BEX3, BHLHE40, BICD1, BIRC3, BIRC5, BLM, BMAL1, BOP1, BRCA1, BRD3, BRD3OS, BRPF1, BTG2, BTK, C12orf75, C17orf67, C1QA, C3, C4orf33, C5, CA1, CA12, CA7, CALM1, CALM2, CALML4, CALU, CAMKK2, CAPG, CAPNS1, CAPS, CAPSL, CARD19, CASP7, CASP9, CAST, CAV2, CAVIN3, CBX5, CCDC191, CCDC198, CCDC43, CCDC93, CCKBR, CCL18, CCL2, CCL23, CCL4L1, CCL5, CCNA1, CCNC, CCND1, CCNE2, CCNG2, CCNH, CCR5, CCT2, CCT5, CD2, CD200, CD24, CD46, CD53, CD63, CD84, CDC23, CDC25A, CDC25C, CDC6, CDH12, CDH13, CDH17, CDK2, CDK2AP2, CDK7, CDKL5, CDO1, CEP164, CEP350, CES1, CHPF, CKAP2, CLCN5, CLDN2, CLIC2, CLTC, CMAS, CMBL, CNDP2, COL20A1, COL4A3, COL6A1, COMMD3, COPS5, COQ8A, CORO1A, COTL1, COX5B, CP, CPEB3, CRABP1, CRAMP1, CRIM1, CRIP1, CRISP3, CRY1, CRYBG2, CSNK1A1, CSRP2, CSTA, CTNNA1, CTSB, CTSE, CTSO, CTSW, CUX1, CXCL1, CXCL14, CXCL5, CXCL9, CYB561A3, CYC1, CYP20A1, CYP4F2, CYP7A1, DAB2, DAPK1, DBH, DBT, DCAF17, DCLRE1C, DCN, DCPH1, DDIT4, DECR1, DHFR, DHRS4, DIAPH1, DKK1, DMWD, DMXL2, DNAJB4, DNAJC1, DNAJC19, DNAJC5, DNASE1L2, DNTTIP2, DPP4, DR1, DRC5, DROSHA, DUSP4, DXO, DYNLL1, E2F6, ECT2, EDIL3, EEF1E1, EEF2K, EFHD2, EFNA1, EFNA3, EFNB2, EGR1, EGR3, EHD1, EID2, EID3, EIF1AY, EIF2S1, EIF4EBP1, ELOA, ELOVL5, ELOVL6, ENDOU, ENGASE, ENO3, ENTPD5, EP300, EPHB1, ERBB4, ERN1, ESAM, ESD, ESR1, ETS2, EVI2A, EXOC1, EXOSC2, EXOSC3, F11R, F13A1, F13B, FABP3, FAH, FAM171A1, FAM9B, FAR2, FAS, FASN, FAU, FBXO5, FCMR, FCN3, FECH, FGF10, FGF4, FGL1, FGR, FLCN, FLT4, FOLH1, FOXO4, FPR1, FRMPD1, FSTL1, FTL, GABBR1, GADD45B, GADD45G, GALNT3, GALNT7, GAPDH, GAR1, GAS2L3, GBGT1, GBP2, GCDH, GCLM, GDPD3, GDPD5, GFPT1, GHSR, GIMAP2, GLE1, GM2A, GML, GNAI1, GNAI3, GNB1, GNG2, GOLT1A, GPCPD1, GPD1L, GPR132, GPR34, GPR35, GPR87, GPRC6A, GRAMD2A, GRAMD4, GRB2, GREM2, GRIK5, GRM3, GSN, GSTP1, GSX1, GTF2H1, GTF2I, GULP1, H2AC18, H2AZ1, H2BC1, H2BC12L, H2BC17, H2BC21, H3C1, H4C9, HAPLN3, HBS1L, HCRTR2, HDAC10, HDAC6, HEMK1, HEXA, HIBCH, HIF1AN, HJURP, HK3, HLA-DRA, HLA-DRB1, HMG20A, HMGCS2, HMGN4, HNMT, HNRNPH1, HNRNPM, HOXA11, HPRT1, HSP90AA1, HSP90AB1, HSPA2, HSPA5, HSPA6, HSPD1, HSPH1, ICAM3, ID1, ID2, IDH3A, IDI1, IFI27, IFI30, IFNA1, IFNA16, IFNA17, IFNG, IGFBP3, IGFBP5, IL11RA, IL2RA, IL5RA, IMPA1, INAVA, INHBA, IQGAP1, IRS1, IRX2, ISG15, ISG20, ISG20L2, ISOC2, ITIH5, ITK, ITM2A, ITPR1, ITPR2, JADE1, JAM2, JUN, JUNB, KAT2B, KCNF1, KCNJ9, KCNK16, KDM1A, KHDC4, KIF21B, KIF22, KIF23, KIF2C, KIF9, KITLG, KLF11, KLF4, KLF6, KLHL8, KLK11, KMT2E, KPNA2, KRT16, KRT18, KRT23, KRTAP13-1, KRTAP9-3, KYNU, LAMA3, LAMA4, LAMB4, LAMP2, LAMP3, LAPTM4A, LARP7, LATS2, LBR, LDLR, LGALS1, LGALS12, LMBRD1, LMNA, LMNB1, LMO4, LPGAT1, LPIN2, LPL, LPP, LRFN4, LRP4, LRP8, LRPAP1, LRRFIP1, LSR, LTBP4, MACC1, MACF1, MAFB, MAP2K1, MAP2K7, MAPK6, MAPK7, MAPKAP1, MAPKAPK2, MARCKS, MARK3, MARVELD3, MB21D2, MCM2, MCM4, MCM7, ME2, MEX3A, MFAP1, MFAP3L, MFAP5, MGARP, MGST2, MKKS, MLX, MMP14, MOAP1, MOCOS, MOK, MOSPD2, MPDZ, MPPED2, MPZL2, MRPL38, MRPL9, MRPS17, MRPS7, MS4A6A, MSL1, MSR1, MT2A, MTHFD2, MTMR1, MTNR1B, MTR, MUC1, MUC6, MXD3, MYADM, MYC, MYCN, MYD88, MYG1, MYL10, MYO10, N4BP2, NAALAD2, NALF2, NAP1L1, NBPF10, NCALD, NCBP3, NCOR1, NDRG1, NDRG2, NDUFA13, NDUFA8, NDUFB3, NDUFC1, NDUFS3, NDUFS7, NEDD4, NEFH, NFAM1, NFAT5, NFKBIZ, NGLY1, NHERF1, NHERF2, NIPBL, NISCH, NMB, NOL12, NOLC1, NONO, NOX3, NPC2, NPM1, NPPA, NPY1R, NRF1, NRG1, NSUN4, NT5E, NUDT21, NUP214, NUP43, NUP85, OAZ1, OAZ2, ODC1, ODR4, OGA, OGN, OIP5, OR4D5, OR4K15, OR4N4, OR5T1, OSBPL3, OVOL1, PAM16, PANX2, PARD6A, PARG, PARP1, PAWR, PAX9, PCCA, PCDH18, PCDHB16, PCLAF, PCNT, PDE4DIP, PDE8A, PDGFA, PDGFRB, PDK1, PDPN, PELI1, PERP, PEX1, PEX16, PFDN1, PGAM2, PGK1, PGLS, PHB2, PHLDA2, PIGB, PIK3CB, PIK3R1, PIR, PKIA, PLA2G1B, PLA2G3, PLAAT3, PLAU, PLAUR, PLCB3, PLD3, PLEKHF2, PLG, PLOD3, PLP2, PLPP2, PLPP3, PMEPA1, PML, PMP22, PNMA1, POLR2B, POLR2D, POLR3B, POP5, PORCN, PPFIA4, PPP1R16B, PPP2CA, PPP3CA, PPP4R1, PPP5C, PRG3, PRKAR1A, PRKAR1B, PRKAR2B, PRKCB, PRKCD, PRKCE, PRMT1, PRNP, PRPS1, PRRC2A, PRSS22, PRUNE2, PSMA1, PSMA3, PSMA5, PSMB1, PSMB3, PSMB9, PSMD2, PSMD9, PSRC1, PTEN, PTGDS, PTGER1, PTH, PTHLH, PTPRJ, PTPRK, PTPRT, PWP2, RAB11FIP3, RAB18, RAB22A, RAB29, RAB3A, RAC1, RAD21, RAD51, RAD51AP1, RAD51C, RAMP3, RAN, RANBP17, RARRES1, RASGRF1, RASSF2, RASSF7, RB1, RBM39, RBMXL1, RCC1, RCC2, RCL1, RELA, REM1, RET, REXO2, RFC5, RGCC, RGS10, RHBDD1, RHCE, RHOH, RIDA, RIPK2, RNF145, RNF24, ROBO1, ROR2, RPA1, RPL17, RPL32, RPL37A, RPL38, RPL39, RPL6, RPS13, RPS14, RPS23, RPS6KA2, RPS7, RPS9, RRP7A, RSPO3, RSRP1, RTL5, S100A4, S100A6, SAA1, SAE1, SAMD9L, SAMM50, SAP30, SCHIP1, SCN1B, SCNN1A, SDF2, SDHB, SEC13, SEMA4A, SERPINA1, SERPINB1, SERPIND1, SET, SFRP1, SFRP4, SGK1, SH2D4A, SH3GL1, SHCBP1, SIK2, SIPA1L3, SKA2, SKAP2, SKP2, SLAIN1, SLC17A3, SLC19A1, SLC22A8, SLC25A15, SLC25A4, SLC33A1, SLC35A3, SLC39A9, SLC3A2, SLC6A8, SLC7A7, SLC9A1, SLTM, SMARCD1, SMC1A, SMPDL3A, SNRPA1, SNRPD2, SNW1, SOCS2, SOCS3, SOCS5, SORL1, SOS1, SOX4, SP100, SPARC, SPATA18, SPATS2, SPC25, SPG11, SPI1, SPTLC2, SRA1, SRC, SRCAP, SREK1, SRF, SRI, SRPK1, SRSF1, SRSF3, SRSF6, STAMBPL1, STAT5A, STC1, STK17A, STMN1, STRBP, STX6, STYK1, STYXL1, SUGP1, SURF6, SYNE3, SYNM, TAF13, TAF6L, TAL2, TALDO1, TAPBPL, TBKBP1, TBL1XR1, TCEAL1, TCEAL9, TES, TESC, TESK1, TEX30, TFCP2L1, TFPI2, TGFA, TGM3, TK1, TK2, TLN2, TM4SF1, TM9SF3, TMEM143, TMEM14B, TMEM47, TMEM64, TMEM65, TMEM87B, TMOD3, TMSB4X, TMX1, TNC, TNFAIP2, TNFRSF11A, TNFRSF11B, TNFRSF13C, TNFRSF1A, TNIP1, TNNT2, TNS4, TOP1, TOP2B, TOPBP1, TOR4A, TPR, TRAF4, TRAPPC10, TREML1, TRH, TRIB3, TRIM37, TRIM59, TSC22D3, TSPAN8, TSPYL1, TTC39B, TUBA1A, TUBB, TUBB6, TUBD1, TUSC3, TWF2, TYK2, TYMS, U2AF1, UBAP1, UBE2Q1, UBE4A, UBR3, UCHL1, UCK2, UCKL1, UCP1, UGDH, UQCRB, USO1, VAMP4, VAMP7, VAPB, VCAN, VCL, VEGFA, VPS37C, VPS8, VSIG4, WFDC1, WFDC2, WLS, WNK2, WNT7B, WWOX, XPO1, XRCC5, YAF2, YES1, YPEL5, YWHAQ, ZBTB48, ZBTB8A, ZC2HC1A, ZEB1, ZFPL1, ZG16B, ZIC2, ZKSCAN1, ZMYND8, ZNF112, ZNF207, ZNF24, ZNF263, ZNF267, ZNF317, ZNF350, ZNF365, ZNF366, ZNF367, ZNF532, ZNF548, ZNF669, ZNF749, ZNF808, ZRSR2, ZSCAN12, ZWINT

Column: ADVS-8-2101458-s013.xlsx-S_Table_8_3_GSE21032-Unnamed_97
Caption: Supporting Table 8.3  Click here for additional data file
Genes (932): AAAS, AAK1, ABCB6, ABCG8, ABL1, ACAA2, ACLY, ACO1, ACOT7, ACP6, ACSL1, ACSL3, ACSL4, ACTB, ACTC1, ACTN4, ADA, ADAM17, ADAM32, ADAM8, ADD3, ADGRE1, AGT, AHSG, ALDH9A1, ALOX5, AMDHD2, AMZ2, ANAPC10, ANAPC7, ANGPT1, ANGPTL2, ANK2, ANKH, ANKRD1, ANP32A, ANPEP, ANXA1, ANXA5, APRT, AQP1, AQP3, ARFGEF3, ARHGAP45, ARHGEF12, ARHGEF3, ARL4C, ARL6IP5, ARPC1B, ARSD, ARSK, ASCC2, ASCL2, ASPM, ATAD2, ATF4, ATP5F1D, ATP6V0A1, ATP6V0B, ATP6V1E1, ATP9A, AURKB, AXL, AZI2, B4GALNT1, BAIAP3, BANK1, BARD1, BBS4, BCL11A, BCL6, BHLHE40, BLM, BLVRB, BMI1, BMP1, BMP5, BNIP3L, BRD3, BRD8, BRDT, BSPRY, BTBD9, BUB1B, BYSL, C1S, C1orf21, C2CD2, C4orf46, C5AR2, C7, C8B, CA8, CABP7, CACNA1E, CACNA2D2, CACYBP, CALM1, CALM3, CAPN13, CAPNS2, CAPZA2, CAPZB, CASP1, CASP4, CASP6, CASP9, CAV2, CBX3, CCL13, CCL20, CCN5, CCNB1, CCND3, CCNE1, CD247, CD300C, CD47, CD69, CD99L2, CDC34, CDC45, CDH1, CDH2, CDK1, CDK2AP2, CDK5R1, CDK6, CDKN1C, CDKN3, CDS1, CDT1, CEBPD, CENPU, CEP15, CEP44, CEP55, CERS3, CFAP20, CFB, CFLAR, CHAF1A, CHEK2, CHMP6, CHN2, CHRD, CHST9, CIC, CKAP5, CLDN14, CLDN6, CLN8, CNPY4, COA1, COA7, COL7A1, COL9A2, COLEC12, COMMD8, COPB1, COPS7A, COTL1, CPD, CPE, CPXM1, CREB3L2, CREBBP, CREM, CRISP1, CRY1, CRYBB3, CRYGS, CSF3, CSNK2B, CSPP1, CTH, CTNNA2, CTR9, CTSB, CTSE, CTSH, CTSS, CTSZ, CUL7, CX3CL1, CXCL1, CXCL5, CXCL6, CXCL8, CXXC5, CYFIP1, CYLD, CYP1A1, CYP24A1, CYP3A5, CYP4F12, CYP4F2, CYTIP, CYYR1, DAZ4, DCAF11, DCAF6, DDX27, DEF6, DEGS1, DELE1, DFFA, DHCR24, DHRS3, DIMT1, DKK2, DMD, DNAI1, DNAJB2, DNAJB6, DNASE1L3, DNM3, DPP4, DPYSL2, DR1, DRD5, DTL, DTNA, DTNB, DUSP18, DUSP5, DYNAP, E2F8, ECE2, ECT2, EDF1, EFNA5, EFNB2, EGR1, EIF2S2, EIF4E3, ELOVL7, EMC2, EMP1, ENDOU, ENO3, EPB41L3, ESYT2, EXOC2, EXOSC1, EXOSC4, EXT2, EXTL3, F3, F7, FAM162A, FAM3A, FAM3C, FBXO21, FBXO3, FBXW10B, FCGR2B, FCGR3A, FGFR1, FKBP1B, FKBP5, FLRT1, FNDC3B, FOLH1, FOXA1, FOXO3, FRY, FTH1, FUS, FUT4, FZD4, GABRB1, GAL, GAL3ST1, GALNT10, GAS2, GATA3, GATAD1, GATD3, GBP1, GCDH, GDPD2, GFOD1, GGCX, GGT5, GGT6, GHR, GIGYF2, GJA4, GLB1, GLYR1, GMPS, GNAL, GNAQ, GNG10, GNLY, GPC1, GPC4, GPR18, GPR35, GPSM3, GRHPR, GRIK5, GRIN1, GRIN2A, GSDMB, GSN, GSR, GSTK1, GSTM1, GUCY1B1, H1-10, H1-4, H2AC14, H2AC6, H2BC21, H3C12, H3C4, H3C6, H4C8, HCK, HDGF, HDIP1, HECTD4, HEPH, HERPUD1, HEXB, HHATL, HIBCH, HIF1A, HIPK2, HLA-DRA, HMCES, HMGB2, HNRNPAB, HNRNPH1, HNRNPH3, HOPX, HRAS, HRC, HRH1, HS3ST3B1, HSD11B1, HSPA1B, HSPA2, HSPA4, HSPA5, HSPA9, HTATIP2, HTR1A, IARS1, ICAM2, ICMT, ID2, ID3, IFI27, IFIT1, IFITM10, IFNA14, IFNA2, IFNA21, IFNGR1, IFT172, IFT80, IGF2BP2, IGFBP3, IGFBP4, IGFBP6, IGSF3, IL17RA, IL1A, IL1B, IL1RAP, IL2, IL36RN, IL6ST, IL7R, IREB2, IRF6, IRF7, ITCH, ITGA1, ITGA3, ITK, ITM2A, ITPA, ITPR1, ITPR3, JAG1, JAK3, JAM3, JMJD6, JUN, JUNB, KAT2A, KAT2B, KCNAB2, KCNB2, KCND2, KCNJ10, KDM1B, KDM3A, KIDINS220, KIF14, KIF1B, KIFC2, KLF4, KLF6, KLF9, KMT2A, KPLCE, KRT222, KRT31, LAMP5, LAPTM4A, LARGE2, LARP6, LCN2, LDAF1, LDHAL6A, LEP, LEPR, LGALS13, LGALS3BP, LILRA2, LIMS1, LLGL2, LMAN2, LMCD1, LMO2, LMOD2, LPAR3, LPP, LSM2, LST1, LTB, LZTFL1, MAFB, MAG, MALL, MAML2, MAN2A1, MAOA, MAP2, MAP2K3, MAP3K2, MAP3K5, MAPK1, MAPK3, MAPKAP1, MAPRE2, MAPT, MAZ, MBD1, MBNL2, MBP, MBTPS2, MCL1, MCM2, MCM7, MCU, MED23, MED30, MEGF9, MEIS1, MELK, MELTF, MFSD1, MGST3, MLLT11, MLNR, MLXIPL, MME, MMP14, MMP7, MMP9, MORC3, MPDU1, MPP3, MPZL1, MPZL3, MRC1, MRPL28, MRPL30, MRPL35, MRPL45, MRPL46, MRPL57, MRPS26, MS4A6A, MT2A, MTF2, MTHFD2, MTRFR, MUC7, MXRA8, MYO16, MYO9B, NAGK, NAGLU, NCALD, NCAPG, NCAPH, NCOA6, NCOR2, NDC80, NDNF, NDRG1, NDUFA10, NDUFB1, NDUFB5, NELFA, NELFE, NFIB, NID1, NID2, NIN, NIPAL4, NKIRAS2, NKX2-4, NLRP3, NMBR, NME1, NME4, NOD2, NOL4, NOL6, NOLC1, NOTCH3, NPBWR2, NPC1, NPPC, NRARP, NRAS, NRF1, NRIP1, NRN1, NSD3, NSMCE3, NTMT1, NUCB2, NUDT1, NUDT4, NUDT6, NUF2, NUMA1, NUP43, NUSAP1, OAT, OBI1, OBSCN, OBSL1, OCA2, ODC1, OGG1, OR56B1, OR6Q1, ORAI3, ORC6, OSBPL5, OSER1, P2RX7, P2RY6, P4HA1, PACS1, PAICS, PAIP2, PAK1IP1, PALLD, PAPOLA, PARVB, PBK, PCCB, PCF11, PCLAF, PCMTD1, PCNA, PCYOX1, PDE1C, PDGFA, PDGFD, PDGFRB, PDPN, PDZRN3, PEX11B, PFKP, PGF, PHC2, PI16, PI3, PIBF1, PIGC, PIK3CB, PIK3CD, PIK3R1, PIK3R2, PIR, PKDCC, PKIB, PKP4, PLA2G12A, PLAG1, PLAU, PLAUR, PLCB2, PLEKHA5, PLEKHB2, PLEKHF2, PLEKHG2, PLG, PLOD2, PLXNC1, PNPLA8, PODNL1, POLG2, POLR1C, POLR2E, POLR2K, POLR2L, POLR3A, POLR3E, POMC, PPARGC1B, PPID, PPM1A, PPM1G, PPP1R13L, PPP1R15A, PPP1R15B, PPP1R16B, PPP1R17, PPP1R2, PPP1R3C, PPP2R1B, PPP2R3C, PPP2R5D, PPP5C, PRAG1, PRC1, PRDM14, PRDX2, PRELP, PRF1, PRKAG3, PRKAR1B, PRKAR2A, PRKCE, PRKCG, PRKCH, PRKCSH, PRKD3, PRKDC, PRLR, PRND, PRORP, PRR5, PSEN1, PSMA1, PSMA2, PSMB2, PSMB4, PSMD10, PSMD14, PSMD2, PSMD3, PSMF1, PTDSS2, PTGIR, PTGS1, PTMA, PTPN9, PTPRC, PTPRN2, PXK, PYGL, PYGM, PYGO2, QKI, RAB11FIP2, RAB14, RAB27B, RAB35, RAC1, RAD51AP1, RAD52, RAD9A, RAF1, RANBP1, RAPGEF2, RASA2, RASAL2, RASSF5, RBBP5, RBP4, RBPMS, RCAN2, RCOR1, RDM1, RECQL, REEP6, RELB, RELN, RETN, RFLNB, RFX5, RHEBL1, RHOA, RHOB, RIMOC1, RMND5B, RNASE3, RNF130, RNF144A, RNF213, RNF40, RNF41, RNF6, RPL13A, RPL22L1, RPL27, RPL34, RPL36, RPL38, RPS10, RPS12, RPS13, RPS14, RPS21, RPS24, RPS6KA5, RPS6KB2, RPS8, RRAGD, RRM2, RSAD2, RSF1, RTN3, RUNX1, S100A6, S1PR3, SALL3, SAT1, SATB1, SBNO2, SC5D, SCD5, SCHIP1, SCNM1, SCNN1A, SCRT1, SDHC, SEC11C, SEC24C, SELENOW, SEMA7A, SERP1, SERPINB3, SERPING1, SETD5, SETD7, SETDB1, SFI1, SGK3, SH3GL2, SHMT2, SKA1, SLAMF6, SLC12A6, SLC18A2, SLC19A2, SLC20A1, SLC25A38, SLC25A42, SLC29A2, SLC2A1, SLC35A1, SLC38A1, SLC38A10, SLC38A3, SLC43A1, SLC44A1, SLC4A10, SLC7A6, SLCO2B1, SLCO4C1, SLX4IP, SMAD7, SMARCAD1, SMG1, SMOX, SMS, SMTN, SNAI1, SNCAIP, SNED1, SNRPA1, SNRPB, SNRPD3, SNRPF, SNX19, SNX4, SOD2, SORL1, SOX12, SOX21, SP1, SPAG4, SPARC, SPEG, SPO11, SPRED1, SPRY1, SPTBN4, SPTLC1, SRC, SRD5A3, SRGAP2, SRGN, SRI, SRSF12, ST3GAL1, STAT1, STEAP3, STIL, STK11, STX1A, STX3, STX6, SUCO, SUFU, SUGP1, SUN2, SUPT5H, SYCE2, SYNJ2BP, SYT1, TAB2, TAF1, TAF9, TARDBP, TBC1D16, TBL1X, TBP, TCEA2, TCF4, TCF7, TCP1, TDO2, TESK1, TFDP1, TFPI2, TGM2, THOC7, TIMM23, TIPE2, TIPIN, TLR10, TM4SF1, TMEM131L, TMEM231, TMEM243, TMEM97, TMPO, TNFAIP3, TNFRSF14, TNFRSF17, TNFRSF19, TNFSF10, TNFSF15, TNPO1, TNPO2, TOLLIP, TOP2A, TOP6BL, TPCN1, TPX2, TRA, TRIB3, TRIM26, TRIM37, TRPM2, TSC22D1, TSPAN9, TST, TTC39C, TUBA4A, TUBB, TUBB2A, TUBB6, TUBGCP4, TWIST2, TYK2, UBAC1, UBE2E3, UBE2N, UBE3C, UCP2, UPK1A, UPP1, URGCP, USH1G, USP32, UTP25, UTP4, UVRAG, VCAM1, VDAC1, VIM, VWF, WARS2, WASF3, WDR62, WEE1, WHR1, WIPF1, WIPI1, WNT8A, WWC1, XPO1, XPO6, XRCC5, XRN2, XYLB, YES1, ZBTB18, ZNF133, ZNF22, ZNF257, ZNF277, ZNF652, ZNF770, ZNF827
